Paper: PMC12472690
Source: Rummagene, which extracts columns of genes from supplementary tables. Genes are given as human symbols even where the study used another organism, and not in the table's order.

Column: pharmaceuticals-18-01419.nxml-Table_2-Target_Molecule
Genes (12): CD44, CD47, DLL3, EGFR, ERBB2, FOLH1, GPA33, ICAM1, ITGB1, MCAM, PROM1, TACSTD2
